Paper: PMC8548527 (part 1 of 2)
Source: Rummagene, which extracts columns of genes from supplementary tables. Genes are given as human symbols even where the study used another organism, and not in the table's order.

Column: 41598_2021_559_MOESM2_ESM.xlsx-Table_S5-Unnamed_16; 41598_2021_559_MOESM2_ESM.xlsx-Table_S5-Unnamed_464
Caption: without uracil-DNA glycosylase treatment was consistent with the age of the sample8 (Supplementary Table **S1**)  Supplementary Tables
Genes (220): EPHX2, OAS1, EPS8, PEX26, HAL, CFTR, XRCC1, IL6R, SPAG16, DENND3, DYNC2H1, NAT2, CFI, FAT3, DAO, RPS17, OPRM1, ABCC4, G6PD, MYH7, CBR3, TBATA, GXYLT1, AFDN, FANCD2, KRTAP4-8, ZNF335, RYR1, ABCC9, PLA2G7, ADAR, NQO1, MSH3, FLG, HSD17B4, SPMIP3, SMPD1, GNL3L, CLTCL1, DOK1, NOTCH3, IL13, PCSK9, CIITA, A4GALT, PON1, CNGA1, KRT75, ENPP1, PGM1, TRIP11, TTR, CLEC1A, FAM81B, CCND1, ADH1C, IRGM, PAX9, ACTA2, TIRAP, VAC14, MBL2, TECPR2, COQ2, CHRNA5, ZIC2, CHSY1, GNB3, RDX, VWA3B, ARHGAP9, CST3, F13A1, CYP4F2, RUNX1, SPANXC, KCNT1, OSBPL1A, NRG3, RBP3, KDM6B, ESR1, SCIMP, PLEC, IL10RA, GJB2, LRP5, DHX34, PADI4, ZBTB46, TEKT2, RANBP2, IRS2, SCN5A, SERPINA5, TMC3, EYS, HLA-DRB1, MED12, XPC, ALDH3A2, NECTIN1, SLC19A1, CR1, RP1L1, EXO5, TP53, MTHFR, MYH8, SIX3, DLL3, STAR, DHCR7, PRAMEF2, PRSS1, SLC3A1, PHEX, UGT2B7, SPTA1, HAS3, ALMS1, CEP290, NOTCH1, PTCH2, RAD50, DNASE1, ACTN3, TYR, CYP2B6, ART4, SDC3, POU4F3, FCGR3A, LOXHD1, MYO15A, FOXK1, AIPL1, HLA-DPB1, C1GALT1C1, PPP1R3A, PNPLA3, CLCNKB, PARK7, LRP1, GLO1, GAA, ANO5, ATP7B, CTSA, ATP8B1, DNAH11, MYBPC3, FN1, CDHR1, ZNF77, PADI2, PIEZO1, STOX1, HPS5, IFT172, SLC26A2, ASAH1, CYP21A2, ACADM, AKAP10, CTLA4, TSPAN12, KMT2C, GSTP1, MDC1, GPRIN2, TIGD6, TACC2, ANK2, CHAT, DSP, KCNJ12, WNK1, NPHS1, RECQL4, EOMES, EDA2R, ABCB1, PTPRJ, RUNX2, CINP, MSH2, GCKR, CAPN3, F5, CLDN19, ADGRV1, GLIS3, KCNJ18, TSBP1, KCNJ11, KLKB1, COMT, ADRB1, TLR1, BCKDHA, TAS2R38, IGFALS, NOD2, DNAH1, NLRP1, BANK1, VPS13B, SI, CILP, TNFRSF13C, ICAM1, RELN, GJC2, CYP2C8, TNNT1, CRB2, CYP2C9, ADAMTSL2, CLDN16

Column: 41598_2021_559_MOESM2_ESM.xlsx-Table_S5-Unnamed_40
Caption: without uracil-DNA glycosylase treatment was consistent with the age of the sample8 (Supplementary Table **S1**)  Supplementary Tables
Genes (167): ZNF335, GLO1, KDM6B, AIPL1, TSPAN12, RAD50, ACADM, ADAR, BCKDHA, PON1, SLC19A1, IL13, HSD17B4, FCGR3A, HPS5, CTSA, LOXHD1, NLRP1, CYP2C8, ADAMTSL2, ATP8B1, ANK2, AFDN, IL6R, SLC26A2, GJC2, TRIP11, GNL3L, MYBPC3, VAC14, CHAT, RPS17, ZBTB46, GAA, PCSK9, IFT172, TNFRSF13C, ABCC9, TYR, RBP3, PTCH2, EPS8, NAT2, CYP2C9, RUNX1, NPHS1, PEX26, TLR1, SCN5A, EOMES, EPHX2, PTPRJ, KMT2C, TP53, SMPD1, KRT75, ATP7B, OAS1, SPTA1, SDC3, KLKB1, FN1, C1GALT1C1, IGFALS, CTLA4, VPS13B, PPP1R3A, CLEC1A, PLEC, HAL, IRS2, CAPN3, CLTCL1, STAR, G6PD, PADI4, PGM1, ADH1C, ADRB1, MYH7, ASAH1, CFI, PADI2, PLA2G7, MSH2, ART4, ADGRV1, CYP4F2, KCNT1, ACTN3, CST3, CHRNA5, PARK7, IRGM, CYP2B6, HAS3, NOTCH1, GCKR, RDX, TTR, BANK1, NECTIN1, IL10RA, DNAH11, NRG3, DHCR7, TAS2R38, POU4F3, MYO15A, CLDN16, CDHR1, TNNT1, TBATA, MTHFR, SI, DSP, TIRAP, ABCB1, F13A1, MSH3, RECQL4, LRP1, DNAH1, NQO1, AKAP10, ICAM1, RYR1, PNPLA3, RP1L1, DOK1, TECPR2, STOX1, CEP290, DENND3, OPRM1, RANBP2, DLL3, CIITA, UGT2B7, DNASE1, WNK1, SIX3, ZIC2, CFTR, NOTCH3, GLIS3, F5, MBL2, GJB2, DYNC2H1, COMT, CCND1, XRCC1, ENPP1, EYS, ARHGAP9, CILP, ABCC4, CLDN19, ANO5, ALMS1, NOD2, ALDH3A2, PAX9, HLA-DPB1, LRP5, GSTP1

Column: 41598_2021_559_MOESM2_ESM.xlsx-Table_S5-Unnamed_65
Caption: without uracil-DNA glycosylase treatment was consistent with the age of the sample8 (Supplementary Table **S1**)  Supplementary Tables
Genes (164): SPANXC, ICAM1, RUNX2, KLKB1, CRB2, GXYLT1, PHEX, CTLA4, PAX9, WNK1, XPC, ATP7B, TSBP1, ADAR, PNPLA3, CINP, CYP2C9, F5, LRP1, MED12, IL10RA, NECTIN1, CST3, BANK1, PGM1, CR1, MYH8, TACC2, HLA-DPB1, CHRNA5, NOTCH1, DHCR7, HSD17B4, GPRIN2, IRGM, CAPN3, CLEC1A, MYBPC3, CHSY1, SLC3A1, FLG, CYP4F2, GJC2, NQO1, DNAH1, MDC1, ESR1, OAS1, GLO1, FAM81B, SERPINA5, ADGRV1, GLIS3, ARHGAP9, GNB3, SPMIP3, STOX1, HAL, PADI4, KCNJ12, CLDN16, PON1, PLA2G7, KRT75, CCND1, NPHS1, ADH1C, DAO, MTHFR, AKAP10, CLDN19, ANK2, EDA2R, NLRP1, ATP8B1, FCGR3A, ENPP1, FANCD2, TP53, CBR3, ART4, VWA3B, ABCB1, NOTCH3, CYP21A2, F13A1, CYP2C8, EXO5, TIGD6, IRS2, EPHX2, GJB2, IL13, SPAG16, TIRAP, CHAT, FAT3, TSPAN12, ADRB1, RUNX1, GSTP1, FOXK1, HPS5, GNL3L, DNASE1, KCNJ11, TEKT2, PPP1R3A, CLTCL1, KMT2C, ASAH1, TNFRSF13C, MBL2, PCSK9, SLC26A2, OSBPL1A, COQ2, KRTAP4-8, ZIC2, KRT81, PRAMEF2, SLC19A1, PTCH2, RECQL4, GAA, TAS2R38, XRCC1, OPRM1, CLCNKB, HLA-DRB1, COMT, TYR, FAS, IL6R, KCNJ18, LRP5, GLA, CFTR, CFI, NAT2, A4GALT, UGT2B7, PTPRJ, SCN5A, SDC3, SMPD1, SPTA1, NOD2, TECPR2, TLR1, ACTN3, STAR, CTSA, PIEZO1, MSH2, TMC3, ACADM, GCKR, DHX34, CILP, ABCC9, MSH3, ZNF77, PARK7

Column: 41598_2021_559_MOESM2_ESM.xlsx-Table_S5-Unnamed_305; 41598_2021_559_MOESM2_ESM.xlsx-Table_S5-Unnamed_309
Caption: without uracil-DNA glycosylase treatment was consistent with the age of the sample8 (Supplementary Table **S1**)  Supplementary Tables
Genes (163): NAT2, PAX9, IL13, SLC26A2, PLA2G7, ZNF77, DYNC2H1, MSH2, PLEC, PNPLA3, CIITA, MYBPC3, EXO5, WNK1, PARK7, KRTAP4-8, ALDH3A2, CFI, TLR1, IL6R, EYS, MED12, DNAH11, ART4, NPHS1, TECPR2, SLC19A1, IRS2, RUNX1, TACC2, TAS2R38, ENPP1, ZNF335, KLKB1, ABCB1, TRIP11, UGT2B7, PPP1R3A, PTCH2, COMT, FAM81B, CLEC1A, TYR, IL10RA, STAR, FOXK1, CLTCL1, MTHFR, HPS5, PGM1, EPS8, DNASE1, CRB2, DNAH1, DHX34, ASAH1, CDHR1, OPRM1, PRSS1, SPMIP3, XPC, AFDN, HSD17B4, MYH8, F13A1, CYP21A2, GLO1, TNFRSF13C, TSBP1, PTPRJ, COQ2, CBR3, HAL, SDC3, POU4F3, CST3, TEKT2, FANCD2, BANK1, KRT75, HLA-DPB1, GAA, PIEZO1, PRAMEF2, VPS13B, DLL3, XRCC1, GLIS3, ICAM1, NOD2, F5, FCGR3A, GXYLT1, GCKR, DAO, AKAP10, VAC14, GLA, DOK1, CHSY1, CYP2C9, ADH1C, ATP7B, ATP8B1, TIRAP, NLRP1, MYH7, C1GALT1C1, KCNT1, CNGA1, SPANXC, KCNJ18, AIPL1, ARHGAP9, SPAG16, RAD50, CTLA4, ACADM, FLG, CINP, CHAT, LOXHD1, CR1, PADI4, IGFALS, SLC3A1, KCNJ11, STOX1, ADGRV1, TP53, FN1, GSTP1, EPHX2, RDX, ANK2, RANBP2, SCN5A, NOTCH3, EDA2R, IFT172, CYP2B6, SPTA1, CYP2C8, VWA3B, CILP, KRT81, SERPINA5, CYP4F2, NOTCH1, CHRNA5, PON1, G6PD, MDC1, PEX26, ADRB1, GJC2, TMC3, PHEX, OAS1, CLCNKB, MBL2, RECQL4, NQO1

Column: 41598_2021_559_MOESM2_ESM.xlsx-Table_S5-Unnamed_371; 41598_2021_559_MOESM2_ESM.xlsx-Table_S5-Unnamed_372
Caption: without uracil-DNA glycosylase treatment was consistent with the age of the sample8 (Supplementary Table **S1**)  Supplementary Tables
Genes (204): ACADM, OPRM1, CILP, STAR, DENND3, CLTCL1, GAA, TP53, KCNT1, EDA2R, GJC2, SIX3, DHX34, MTHFR, GNL3L, PNPLA3, F5, PON1, ADAR, BANK1, KLKB1, FOXK1, CINP, CLDN16, HLA-DRB1, ZNF335, COQ2, PEX26, CCND1, NLRP1, HSD17B4, ICAM1, SLC19A1, FANCD2, SI, IFT172, CIITA, PHEX, RAD50, GNB3, ZBTB46, CFTR, ZNF77, SMPD1, ALDH3A2, GCKR, AIPL1, TRIP11, CTLA4, KCNJ11, CLCNKB, PGM1, TAS2R38, NOD2, IL6R, GSTP1, PTPRJ, KDM6B, CST3, TBATA, EPHX2, DSP, IL13, LRP1, PLEC, DNAH1, MYBPC3, DHCR7, DYNC2H1, OSBPL1A, SPANXC, TMC3, MDC1, ABCC4, PIEZO1, F13A1, MBL2, VPS13B, CNGA1, CLEC1A, PCSK9, DLL3, PRSS1, KCNJ12, HAL, GXYLT1, CDHR1, CFI, CLDN19, RANBP2, ANK2, NAT2, RYR1, FCGR3A, ATP7B, KMT2C, BCKDHA, KRT75, TEKT2, NQO1, SCN5A, HAS3, AFDN, PPP1R3A, MYH8, GLO1, NOTCH1, PAX9, TIRAP, GJB2, A4GALT, TLR1, ESR1, SDC3, CEP290, CYP2B6, TNFRSF13C, CBR3, CR1, G6PD, WNK1, CRB2, PADI2, PTCH2, SPTA1, CYP2C9, ANO5, TTR, SERPINA5, DAO, TACC2, NECTIN1, MSH3, PRAMEF2, ASAH1, CYP4F2, EYS, SLC26A2, DOK1, IL10RA, LRP5, CTSA, MED12, OAS1, ARHGAP9, XPC, EPS8, DNASE1, TIGD6, VWA3B, NPHS1, ABCC9, TSPAN12, MYH7, ADAMTSL2, CHAT, CAPN3, ACTA2, ABCB1, C1GALT1C1, IGFALS, ADGRV1, SCIMP, AKAP10, GLA, ENPP1, FAT3, TSBP1, CHSY1, CHRNA5, EXO5, NRG3, MSH2, SPMIP3, COMT, XRCC1, PADI4, CYP21A2, ART4, TECPR2, RELN, PARK7, KRTAP4-8, ATP8B1, STOX1, RDX, CYP2C8, FAM81B, TNNT1, SPAG16, UGT2B7, RUNX2, POU4F3, TYR, VAC14, PLA2G7, SLC3A1, FN1, HLA-DPB1, RUNX1, GLIS3, EOMES, NOTCH3, ALMS1

Column: 41598_2021_559_MOESM2_ESM.xlsx-Table_S5-Unnamed_437; 41598_2021_559_MOESM2_ESM.xlsx-Table_S5-Unnamed_441
Caption: without uracil-DNA glycosylase treatment was consistent with the age of the sample8 (Supplementary Table **S1**)  Supplementary Tables
Genes (7): GCKR, VWA3B, CILP, DENND3, CEP290, TNNT1, CCND1

Column: 41598_2021_559_MOESM2_ESM.xlsx-Table_S5-Unnamed_469
Caption: without uracil-DNA glycosylase treatment was consistent with the age of the sample8 (Supplementary Table **S1**)  Supplementary Tables
Genes (219): RDX, COQ2, KCNJ12, GCKR, ADAR, IRS2, ANO5, NRG3, PTPRJ, CYP4F2, SERPINA5, ZIC2, GLA, PAX9, DENND3, DNASE1, BCKDHA, MYH7, EPHX2, XRCC1, DYNC2H1, RP1L1, PHEX, HAS3, LOXHD1, NOTCH1, PADI4, CYP21A2, CST3, STOX1, GXYLT1, PEX26, FN1, NQO1, XPC, FANCD2, TTR, NAT2, ANK2, MSH2, CIITA, TRIP11, TAS2R38, VPS13B, VAC14, TBATA, IFT172, CDHR1, DOK1, TYR, KCNJ11, FLG, GNL3L, POU4F3, DAO, IRGM, ART4, EPS8, ATP7B, RUNX2, EOMES, PRAMEF2, HSD17B4, PLA2G7, CBR3, F5, ADGRV1, CHAT, KCNJ18, NPHS1, CLTCL1, TMC3, ADH1C, NLRP1, TACC2, F13A1, MYH8, STAR, TP53, PPP1R3A, CHSY1, GJC2, ABCC9, WNK1, CCND1, KLKB1, ALDH3A2, KDM6B, NOTCH3, KRT75, PGM1, ABCC4, CNGA1, A4GALT, CRB2, RANBP2, RAD50, SDC3, PLEC, SPTA1, AIPL1, TSBP1, PRSS1, CR1, PARK7, CTSA, SMPD1, LRP1, RELN, SLC19A1, EDA2R, ARHGAP9, TIRAP, BANK1, CYP2C8, ATP8B1, IGFALS, ENPP1, CFI, HAL, FAM81B, CLCNKB, MYO15A, CLEC1A, FAT3, CLDN16, MDC1, GSTP1, IL10RA, ALMS1, DNAH1, ESR1, PCSK9, KMT2C, SIX3, AFDN, ADRB1, PON1, SI, C1GALT1C1, TNNT1, GAA, CFTR, FCGR3A, TEKT2, TECPR2, DLL3, LRP5, MTHFR, CLDN19, TLR1, CINP, NOD2, HLA-DRB1, SCN5A, RYR1, IL13, NECTIN1, SPMIP3, TIGD6, PNPLA3, GLO1, CYP2C9, SCIMP, G6PD, SPANXC, RBP3, RPS17, VWA3B, KCNT1, ABCB1, CILP, CYP2B6, DSP, CAPN3, SPAG16, ZNF335, CTLA4, OSBPL1A, KRT81, GJB2, MYBPC3, SLC26A2, OPRM1, TNFRSF13C, TSPAN12, ASAH1, GNB3, HLA-DPB1, MED12, EXO5, ZNF77, COMT, DHX34, ADAMTSL2, RUNX1, PIEZO1, IL6R, AKAP10, HPS5, CEP290, ACTN3, CHRNA5, ZBTB46, SLC3A1, GLIS3, DNAH11, EYS, GPRIN2, PADI2, MSH3, PTCH2, OAS1, ICAM1, UGT2B7, DHCR7, FOXK1, MBL2, ACADM

Column: 41598_2021_559_MOESM2_ESM.xlsx-Table_S6-Unnamed_18; 41598_2021_559_MOESM2_ESM.xlsx-Table_S6-Unnamed_466
Caption: without uracil-DNA glycosylase treatment was consistent with the age of the sample8 (Supplementary Table **S1**)  Supplementary Tables
Genes (743): ATXN2, HDGFL2, ABCA3, SKI, H2BC6, PXDNL, GPRIN3, SOD2, TOP3B, RGS19, NOM1, SIK3, RENBP, EHD4, SPTBN5, CDK5, ETFB, POLR2A, A4GNT, MIER2, LAIR1, CTTNBP2, ZNF470, HTT, ACCS, BRD1, PDZK1IP1, MRC1, ATP13A1, LILRB1, CDC27, ACTG1, FOXE1, HOXA9, CARD18, OR52J3, CEACAM6, ARHGAP4, SPANXC, TTC39B, MEN1, ATP8B3, PANK1, MEX3C, SFN, RBFOX3, GPATCH8, SEC22B, TSKU, YWHAQ, IGDCC3, ENOSF1, PLIN4, MAGEB6, MYH3, HSDL1, HSPA2, RPS5, CAPN11, FOXG1, ZFR2, C1QBP, CHD4, CEBPD, LYPD8, LENG9, RBMX, WNK2, PYCR2, MAP1B, GALR1, TAS2R42, MUC12, MACROD1, MOXD1, KRABD3, SPSB4, ZFP92, ZNF341, ZNF683, RHBG, FOXD4L4, CLIC2, RSAD1, XPOT, PLIN5, KRTAP9-4, ITGB4, WDR41, IGSF22, DIP2B, RPS16, TDRD9, P2RY8, PIK3R4, CBLL2, DDX39A, TTC29, TMPRSS6, GCG, ARNT, SPTAN1, DACT3, SFI1, PGD, ERP44, GFI1B, DNLZ, CTSZ, G6PD, REL, AKAP6, FRMD4B, MYH9, ATP2B3, RASGRP4, KLF14, CYP2A6, KIF20A, ZNF282, TNKS, PRPF8, SH3RF3, DLL1, MYEOV, FBRSL1, STRADA, ZNF717, ARHGAP40, CTU2, CERS5, MYOM2, GABRQ, GPR162, PRMT1, ALPK3, POTEF, WNK4, RGS22, MAGED1, HRCT1, DNAH9, KIF21B, PHACTR2, OR5B3, ACTB, PIP4P2, PPP2R3B, CLUH, ISYNA1, PRKAR1B, EVX1, ZSCAN31, USP28, TCF7, SLC4A7, HCRT, PIK3C2B, FAM3A, D2HGDH, PCSK2, PABPC4, NDUFA11, SLCO5A1, MYPN, SRCAP, PRSS1, TENM2, ADGRV1, ARHGAP21, NIPA2, ACTL9, SLC6A11, NDUFS8, GNB2, FHOD3, ARID5B, MOBP, EDN1, MYO5A, RAB3A, DRC11, POLQ, EFHC1, SLC8A3, USP2, TTF2, MEX3D, EML6, FOXO4, ANKS1A, MR1, WASHC2A, ATP8A2, MCM8, CHRNA3, NCEH1, SUPT5H, H3C1, NUDT16L1, GNB1, ZNF684, ZNF83, JPH4, P3H3, ANXA4, MYH11, MROH6, CNTNAP3B, GCFC2, NUDT1, IRF2BP2, FMNL3, CNGA2, HAGH, DNAH7, NKX3-1, ZSCAN5B, SPPL3, CRLF2, PSMB3, TUBGCP3, ANO9, NUCLEOLIN, RASA3, DCTN4, SFSWAP, PRSS2, SLC9A8, CHD3, H3C10, ADCY5, UGT2B10, SCUBE1, ALG8, MAST2, COQ8A, MLPH, TBP, RNF220, NCAPH2, HLA-A, SIX3, CSPG4, RAP2B, SF3B5, BTBD9, TM6SF2, U2AF2, SH2D4B, PRDM13, MGAT5B, ZNF84, PLEKHO2, BOP1, PROSER3, FBXW7, LILRA4, TRIP12, GNAT1, DRD4, APOL4, ARID5A, CCNQ, PRAMEF19, ZSCAN1, FEV, GPRIN2, H4C11, LRRC15, DENND6B, SPHK2, CLTCL1, FZR1, FHIP2B, IGFL3, GPLD1, UTP20, TYW1B, GGA1, GALC, ZNF518B, CHD5, ZRANB3, POLD1, CYP2A13, ARK2N, DNAH10, NCOR2, CHIC1, MRPS5, ALS2CL, PLEC, SAP30, AP3D1, STAB2, UTP11, MEX3A, TMTC4, SPATA31A1, CEP120, IL36RN, SPATA31A6, PLXNA2, ZNF594, KLC1, MYH7, LIMS2, COPZ2, AVPR2, CH25H, PRRT4, RPS11, GTF2IRD2, DNAJC3, PRAMEF10, ZNF492, OR10G2, SPATA2, DNAH3, NUMBL, SMIM2, SRGAP3, HRNR, FLT1, NUP205, PACSIN2, AP1B1, ARF5, PLP2, CNOT12, MYL12B, PEAR1, TXNRD2, PPP1CA, FCGBP, ZNF34, NUP107, CD2, MCCC2, DYNLL2, IGF2R, HOXA3, KAT8, BCKDHA, BTBD18, UNC13A, SKIDA1, MSLN, GAGE10, ACTN2, MAPK12, TRPC7, AKT1, HLA-C, PMFBP1, PRAMEF18, AHCTF1, ENPP3, CACTIN, PGGHG, C14orf93, GRIN1, TIMCC, CALML3, PKD1, RFX2, ORAI1, ABI1, NRXN3, ARSD, ESCO1, GEMIN8, NAP1L2, PECAM1, AIFM3, IL18RAP, ZSCAN18, HLA-DRB5, C19orf44, ACAN, ZSWIM2, KIR2DL1, CLCN1, GLI2, KLHDC4, MYO9B, RAD52, DYNC1H1, STON1-GTF2A1L, OFD1, SLC25A5, EGFL7, NBPF15, HID1, PARD6A, TTN, CELSR2, REXO1, HELB, ZNF718, AMOTL1, CAMK2B, HLA-DQA2, SHCBP1, NPAT, DCHS2, MEGF6, CYP4F3, PPP2R2C, KRT76, RTL1, FRAT2, KIF17, LIPG, UPF1, HERC2, HSPBAP1, H2BC21, PRAMEF20, PRB3, ANKRD6, SPMAP2L, PRMT2IP, NOTCH4, NFIC, H4C2, ARMCX4, NPEPPS, KIR3DL3, SMAD3, TDRD6, MAPK3, ZDHHC1, PSD3, ACACA, FAM8A1, FUCA2, SLC26A11, RP1L1, MUC6, NDST4, SALL3, AMY2B, GJA4, SLF2, ITPKC, FLII, ALG1, HOOK3, ATP6V0D1, HECTD2, RPS6KA5, OR4C46, PPHLN1, KIF4A, SORCS1, AGO2, SLC16A3, BCL11B, NDC1, GNLY, SLITRK4, ATP6V0A1, RXRA, B3GNT3, CRYGD, GP5, SLC25A1, MTSS1, RAPGEFL1, CEP250, ZNF497, ATP10A, MTTP, ANKRD35, FBP1, PGK1, ZNF99, SUN1, NTN3, VARS1, ICAM5, WDR44, SYNE2, MTCH2, RHOT2, VPREB1, AP1M1, PALM, ZBTB45, MYH14, GOLGA3, SNX20, CBFA2T2, ZNF304, PDZD4, HTR3E, P4HB, CORO2A, OPRPN, NEFH, ACTC1, HLA-DRB1, TRPM8, CCT7, CD83, CKB, HOXC10, GPR158, XKR3, LILRB3, MAP3K10, CCDC187, GPD1, RETREG2, POLN, DNAJA4, PTPRJ, RBBP6, NBPF8, HLA-DQB2, TAF6, TSPAN10, ARF3, ARL6IP6, RPAP3, MUC19, ZAN, ADHFE1, LAMA1, DOP1B, ADCK5, KIAA1217, ZNF319, OR2M2, C16orf86, FBXO8, DPEP3, SLC6A2, CYP39A1, PPFIA4, PEX2, ACTBL2, ZNF696, DHFR2, KCNJ18, IFI44, CYP2A7, SPDEF, ALDH1L1, SVOP, H4C7, EP400, SLC25A11, REXO5, ZNF841, OR6T1, HLCS, MCL1, HCFC1, CACNA1G, CES2, MYO1C, NEB, PCDHB1, USP19, AFDN, H2AC21, MAPK15, YJU2, ABCC1, ATP5F1A, ENGASE, KDM2B, CHD6, NONO, KRT77, POU3F1, NUP160, ABCB9, CARS1, ABCA2, IDH2, RPS6KL1, ACTN3, ZFYVE19, KIR2DL4, LILRB2, P3H4, MAG, AHCY, CACNA1H, GDI2, EXTL2, KCNQ4, GHSR, GMCL1, FRG2C, EEF1A2, FAT2, NLRP8, EHBP1, UBN1, MAT1A, SIM2, ERGIC1, EEF2, RO60, GABRE, RGS9, SERPINE3, ATP1A3, MDN1, SYNM, PITPNM2, ARHGAP9, HSPA5, HS3ST5, ATCAY, ZNG1F, LILRA2, CAND1, TBX2, FOXA2, UBQLNL, CABLES1, CAD, LILRA6, TBC1D10B, ATP2A3, GOLGA6L9, NADK, ITPRID1, GPR3, PRSS55, PRSS12, CACNA1B, HDLBP, CCDC175, PDIA6, POC1B, SLCO1A2, ZNF845, TMED9, STXBP5L, GOLGA4, LILRA1, WASHC2C, HLA-DPB1, IQCN, PDE4A, ZNF560, ZNF746, ABCA13, GNAI2, PAICS, H2BC15, TUBB6, PAXX, DPP3, ADGRG5, ASB1, PFKP, HDX, FRMPD2, CD164L2, CPVL, GP1BB, FKBP15, GTPBP6, FRMPD3, TUBA4A, SSH1, PIP5K1C, EHD1, DPP7, RREB1, CA14, ZNF280C, FCRLA, FGFR4, SHH, JPH3, VCP, AJM1, KIAA1671, HDAC6, EME2, ZIC4, ZNF98, MANEAL, DMRT3, NLGN3, AFAP1L2, WIPF1, LIMCH1, TAF7L, SLC12A7, SH3RF2, TMEM236, REXO4, ART1, ENO3, TDG, H2AC12, ZNF337, CIMAP2, RUNX3, GSN, MAP10, PITRM1, IQGAP1, EXOC3L1, TSSC4, PC, DENND4B, ZNF26, ANKRD36B, OR51B5, PAN2, HMGB3, MUC4, PDE4DIP, SLC5A9, MUC16, TNXB, YWHAG, EEA1, PCMTD1, CDS1, NDUFS7, SMARCA4, FUCA1, CEP170B, RANBP10, GPAA1, AGRP, IRF2BPL, GXYLT1, AR, PTPRS, CHDH

Column: 41598_2021_559_MOESM2_ESM.xlsx-Table_S6-Unnamed_307
Caption: without uracil-DNA glycosylase treatment was consistent with the age of the sample8 (Supplementary Table **S1**)  Supplementary Tables
Genes (402): ADHFE1, IL18RAP, SFSWAP, MYEOV, PRAMEF18, MTCH2, PLXNA2, DPP7, RP1L1, REXO1, CNOT12, CHD5, KCNJ18, CHD3, KIAA1671, ZNF83, ENOSF1, TM6SF2, IGFL3, CLIC2, EP400, PCDHB1, CEP120, EVX1, NPEPPS, NONO, ALPK3, ZNF319, MUC6, GDI2, MSLN, KDM2B, ANKRD36B, MYH3, ABI1, KIF20A, SLCO1A2, ZNF717, CDS1, MANEAL, ZFR2, NAP1L2, RUNX3, PCSK2, PLEC, PAK6, FUCA1, IGDCC3, FLII, PAXX, BTBD9, ITPKC, NUP160, AKAP6, GEMIN8, DRD4, H4C7, PSMB3, TNXB, H2AC12, ITPRID1, AMY2B, NDUFS7, GLI2, STXBP5L, PRMT1, ZNF518B, SMIM2, KIAA0408, FUCA2, HDAC6, DENND4B, HRNR, PKD1, FGFR4, NLRP8, CERS5, CD2, ALG1, ZSWIM2, SF3B5, POLQ, HLA-DQB2, WIPF1, GABRE, MEX3C, IRF2BP2, SPTBN5, ADGRG5, MUC16, SMARCA4, FBP1, POLD1, NUP205, GSN, LILRA2, KIF4A, GPLD1, PCDHA5, MYH7, MDN1, MCM8, EEA1, WDR44, AVPR2, CDK5, HDLBP, ZNF684, ZNF280C, CALML3, PRDM13, TNKS, EXTL2, ACAN, LILRA1, COPZ2, PGK1, DNAH10, ANKS1A, STON1-GTF2A1L, FCGBP, ABCA13, AHCTF1, HSPA2, ERP44, PDZK1IP1, H3C10, CTSZ, MIER2, CHDH, FRMPD2, USP2, CCDC175, HSPBAP1, AGRP, CYP2A6, RFX2, CES2, SPATA31A6, ARHGAP40, SH2D4B, GALC, CH25H, CBFA2T2, MAP3K10, SYNM, MUC12, ACTN3, ZNF337, EEF2, HLA-DQA2, SPATA2, ZNF841, LILRB2, RPS6KA5, DNAH9, RENBP, DCTN4, CAPN11, SYNE2, TRPC7, KIR3DL3, RANBP10, CYP2A13, ADGRV1, JPH4, ATCAY, ZSCAN31, CORO2A, ZBTB45, MYO9B, HLCS, ZNF746, YWHAG, CA14, FZR1, CHD6, ZRANB3, ZNF845, EFHC1, MRPS5, PITRM1, SIX3, SLC16A3, ARHGAP21, PPFIA4, RHOT2, PCMTD1, CYP39A1, SIM2, PACSIN2, CNGA2, PCDHGC5, HCFC1, SHH, FOXO4, HDX, GPR162, PSD3, EXOC3L1, PPP2R2C, HDGFL2, GPAA1, ETFB, MROH6, TTC29, IQGAP1, ACTN2, NLGN3, MAST2, ZNF594, ATP13A1, KRTAP9-4, GCFC2, AKT1, DNAJC3, NTN3, PFKP, MAGEB6, CRYGD, SUPT5H, IQCN, MACROD1, PMFBP1, EML6, RGS9, MTSS1, TBC1D10B, ZFYVE19, GFI1B, UBN1, ECM2, ANXA4, MUC4, FHIP2B, ARHGAP9, KIAA1217, GHSR, PRAMEF19, RO60, TMPRSS6, C1QBP, RBBP6, SRGAP3, TMEM53, RGS19, SPPL3, SUN1, PTPRJ, RGS22, SERPINE3, PEAR1, LILRB1, LXN, CTBS, REL, HLA-C, GPRIN3, NUDT16L1, PALM, MLPH, EDN1, ZNF497, ARNT, EEF1A2, NPAT, GPR3, REXO4, KLHDC4, PEX2, PRSS55, CD83, HRCT1, DOP1B, ENGASE, ATXN2, HMGB3, RAPGEFL1, GABRQ, ZDHHC1, TDRD6, GP1BB, PGGHG, SOD2, KRT76, ATP6V0D1, SNX20, CBLL2, GCG, CHIC1, AFDN, OR5B3, DCHS2, P3H4, CYP4F3, SAP30, SPSB4, LAMA1, PIP4P2, NKX3-1, SFI1, LRRC15, RTL1, ATP6V0A1, CEBPD, FKBP15, UTP20, ZNF98, ABCA3, ARSD, SPMAP2L, PIK3R4, HOXA9, ALS2CL, RPS11, RETREG2, WDR41, FAM3A, TENM2, CELSR2, GOLGA6L9, PITPNM2, ATP8B3, PPHLN1, HECTD2, SLCO5A1, ZSCAN5B, CYP2A7, HOXC10, STAB2, MAPK3, ZAN, TTF2, CSPG4, TEX13A, NDC1, FRMPD3, HID1, AIFM3, HELB, NDUFA11, AR, MGAT5B, ESCO1, OR51B5, VPREB1, TSSC4, FAM8A1, TMEM236, PXDNL, GXYLT1, ABCB9, NRXN3, HOXA3, RSAD1, ABCC1, ZNF560, PTPRS, PLP2, KIF17, PIP5K1C, ATP1A3, DNAH17, ZNF282, ACTG1, MYH14, GNLY, GPR158, RBMXL1, ATP10A, UGT2B10, FOXD4L4, ZNF559, LILRA4, TTN, TDG, SLC26A11, NUP107, OPRPN, CLUH, MAGED1, TUBB6, NEB, TIMCC, DNAH7, CARD18, YJU2, CIMAP2, BTBD18, FRG2C, DNAH3, SLF2, UNC13A, FHOD3, PRSS1, FRMD4B, OR6T1, WASHC2C, PC, C14orf93, SHCBP1, SKI

Column: 41598_2021_559_MOESM2_ESM.xlsx-Table_S6-Unnamed_311
Caption: without uracil-DNA glycosylase treatment was consistent with the age of the sample8 (Supplementary Table **S1**)  Supplementary Tables
Genes (401): YWHAG, PAXX, PPP2R2C, MIER2, ZNF560, PMFBP1, ACAN, ATCAY, DPP7, WIPF1, CES2, NPAT, SLF2, GPAA1, CYP39A1, SRGAP3, SFI1, P3H4, SHH, FUCA2, SUPT5H, SLCO5A1, SPTBN5, PFKP, TUBB6, ARSD, GPR3, HRNR, RTL1, STON1-GTF2A1L, HLCS, SKI, NUP107, NONO, SYNE2, AR, EVX1, PLXNA2, PC, KIR3DL3, LRRC15, ETFB, TMEM53, FUCA1, RANBP10, ZNF684, FHOD3, HSPA2, HLA-DQB2, NUDT16L1, GPR162, GNLY, MYH7, RFX2, ALG1, ZNF559, HDGFL2, PCDHGC5, PXDNL, CTBS, VPREB1, CH25H, TDG, SIX3, KDM2B, NRXN3, RGS22, MAGED1, PSD3, MROH6, RHOT2, ZNF594, ZNF845, RPS11, JPH4, NLGN3, GPRIN3, EFHC1, ENGASE, CA14, SERPINE3, YJU2, CORO2A, POLQ, AMY2B, CALML3, NAP1L2, SYNM, ZNF98, ANKS1A, DRD4, UBN1, CRYGD, RBBP6, ACTN3, HLA-DQA2, KIAA0408, NUP160, FBP1, CTSZ, HELB, ZNF717, ADGRV1, PITPNM2, MAPK3, NDC1, NEB, ATP1A3, CYP2A7, EEA1, GPR158, RO60, FRMPD3, FLII, AIFM3, CEP120, MLPH, NDUFS7, PTPRJ, KIF4A, CNGA2, CERS5, SH2D4B, FHIP2B, PGK1, GHSR, GCG, KIAA1671, ZRANB3, MSLN, MUC16, TTF2, OR6T1, MAP3K10, LILRA2, CHIC1, CHD3, MUC12, ABCB9, FCGBP, SNX20, SPSB4, PACSIN2, PLP2, RPS6KA5, SFSWAP, SPATA2, ZAN, FRMD4B, MYH3, IRF2BP2, PIP5K1C, HSPBAP1, MUC4, TDRD6, ADGRG5, PRAMEF18, LILRA1, FOXD4L4, SIM2, H3C10, LAMA1, SF3B5, KRT76, TIMCC, ZSCAN31, RUNX3, ATP10A, STAB2, ABCA13, PIK3R4, KRTAP9-4, WDR41, PALM, PLEC, SPPL3, IL18RAP, FGFR4, ZNF497, PGGHG, TEX13A, HOXA9, H4C7, GPLD1, OPRPN, RETREG2, CSPG4, ERP44, EDN1, MRPS5, MCM8, FAM3A, ALS2CL, H2BC6, DNAH17, DNAH10, GLI2, REL, NLRP8, C1QBP, GABRQ, HRCT1, IGFL3, HMGB3, SMARCA4, BTBD9, CYP2A6, ZNF841, PITRM1, MACROD1, RGS19, PRAMEF19, OR5B3, GOLGA6L9, GEMIN8, AHCTF1, TM6SF2, HCFC1, AFDN, ZNF746, H2AC12, CD2, MDN1, CBFA2T2, TBC1D10B, ANXA4, ZNF337, TENM2, HDLBP, RENBP, MUC6, ATP6V0D1, CELSR2, EML6, ECM2, TTC29, REXO4, REXO1, ATXN2, CYP2A13, SLC16A3, ZNF83, HOXA3, PPHLN1, ITPKC, SPATA31A6, FRMPD2, ATP8B3, ABCC1, MGAT5B, MAST2, TMEM236, GCFC2, KIF20A, WDR44, HOXC10, CHDH, AKAP6, ZNF282, ABI1, PCMTD1, ANKRD36B, ESCO1, RSAD1, NKX3-1, CARD18, ADHFE1, SLCO1A2, SMIM2, ATP6V0A1, IGDCC3, MYO9B, FOXO4, GDI2, NTN3, EXOC3L1, BTBD18, GP1BB, NPEPPS, FKBP15, RAPGEFL1, FRG2C, HDX, CHD5, POLD1, RBMXL1, CD83, IQGAP1, ACTG1, DOP1B, PEAR1, SUN1, RP1L1, CCDC175, ZSWIM2, ALPK3, LXN, PRSS55, ZNF518B, PCSK2, ZNF319, CAPN11, KIAA1217, CBLL2, KCNJ18, RGS9, ACTN2, UNC13A, TNXB, DENND4B, LILRB2, C14orf93, PRDM13, TRPC7, ARNT, ABCA3, NUP205, TTN, HLA-C, GALC, TMPRSS6, AVPR2, NDUFA11, KIF17, PCDHA5, ZDHHC1, FZR1, ZFYVE19, AKT1, ENOSF1, TNKS, CDK5, USP2, SPMAP2L, DCHS2, GXYLT1, PIP4P2, COPZ2, EEF2, STXBP5L, MANEAL, ATP13A1, EEF1A2, MEX3C, TSSC4, DCTN4, CEBPD, EXTL2, LILRB1, WASHC2C, SAP30, MAGEB6, MYH14, MTSS1, IQCN, CHD6, CLUH, CIMAP2, PCDHB1, ITPRID1, CDS1, PSMB3, DNAH7, PRSS1, HECTD2, ZSCAN5B, PKD1, FAM8A1, CNOT12, ARHGAP9, MYEOV, GABRE, REXO5, GFI1B, HDAC6, PDZK1IP1, DNAH9, ZNF280C, UTP20, EP400, PRMT1, KLHDC4, LILRA4, SLC26A11, ARHGAP21, GSN, ARHGAP40, DNAJC3, SHCBP1, ZBTB45, ZFR2, PPFIA4, AGRP, PEX2, CYP4F3, DNAH3, HID1, PTPRS, MTCH2, CLIC2, UGT2B10
